Source: Rummagene, which extracts columns of genes from supplementary tables. Genes are given as human symbols even where the study used another organism, and not in the table's order.

Genes (5): MDK, NRGN, ADCYAP1, RFNG, MSTN
Column: 12987_2025_Article_634.nxml-Table_10-Protein

Paper: PMC11874791
